Gene lists read by software from the paper's tables and supplementary files (Rummagene). Names were converted to human gene symbols, whatever the organism studied; row order is not kept.

Genes (44): DNAJB1, DNAJB6, ELL2, EMP3, ERN1, ESYT2, FAM177A1, FCER1G, FNBP1, FNDC3B, FOSL2, FTH1, FYN, GIMAP7, GMFG, GNG2, GZMA, GZMH, HCST, HIPK2, HSP90AA1, HSP90AB1, HSPA1A, HSPD1, HSPE1, IER2, IL2RB, IL32, INPP5D, IQGAP2, JAK1, JARID2, JUND, KDM6B, KLF2, KLRC2, KLRK1, KMT2E, LCK, LYN, MAP3K8, MCTP2, METRNL, TAMALIN
Column: media-1.pdf-3-DNAJA1

Genes (43): MYL12A, NFAT5, NFATC2, NFE2L2, NFKB1, NFKBIA, NFKBIZ, NR4A1, NR4A2, NR4A3, P2RY8, PDE3B, PDE4D, PDE7A, PER1, PFN1, PHF20, PIK3R1, PITPNC1, PLEK, PLEKHA2, PPP1CA, PPP1R16B, PRKCH, PRKX, PSMB9, PTGDS, PTGER4, PTP4A2, RAB8B, RAC2, RALGAPA1, RASA2, RASA3, RBM38, RBM39, REL, RNF125, RORA, RPS4Y1, S100A4, S100A6, SH3BGRL3
Column: media-1.pdf-4-MT2A

Genes (31): NHERF1, SIPA1L1, SLA, SLA2, SLC2A3, SLC38A1, SLC7A5, SMAP2, SMCHD1, SORL1, SQSTM1, SRGN, SSH2, STAT4, STK17B, SYAP1, SYTL3, TGFB1, TNFAIP3, TNFRSF1B, TRAPPC10, TSPYL2, VAV3, VPS37B, YES1, ZBTB16, ZFAND5, ZFP36, ZHX2, ZNF331, ZSWIM6
Column: media-1.pdf-5-SIK3

Paper: PMC12776338
